Gene lists read by software from the paper's tables and supplementary files (Rummagene). Names were converted to human gene symbols, whatever the organism studied; row order is not kept.

Genes (2328): TET1 MSI2 ANKRD36 RNF8 GCOM1 KLF14 ZFP1 MAMDC2 EXT2 KANSL1 APOH ACTR3B CEACAM1 AADAT DYNLT3 LRRD1 FAM199X LANCL3 ANKRD55 CTSB ZNF365 ANKRD40 ZNF23 PRDM14 PLEKHA5 LNPK COL9A1 CCDC112 CCDC102B TRIM44 STRN DCAF4L2 URB2 CSNK1D COL24A1 SPANXN3 TOMM70 DEDD ZNF239 MTCL2 ELAC1 FBLN5 SLC44A5 DENND5A TTPAL DGKI ILF2 SCAND3 E2F3 ZFAND3 ASB18 ZSCAN25 NKX2-3 MYLIP PDE3A CFAP69 ZNF184 PSMD14 SMARCAD1 BCL2L14 HHIPL2 SCIN KLHL42 DENND4B CSMD3 AMOT UBR3 NAA35 KRTAP19-8 RGL1 PDHA1 GOLGA6L2 TMC3 DHX32 SLC4A1AP TFEC TCIM GDPD5 GNB5 PSG3 ZSCAN23 ARHGEF35 ACTL9 SSX1 IL7R DPRX DAZ1 TRPS1 ZBTB3 ENG NSUN6 AKAP1 C11orf87 NME5 OVCH2 NUFIP1 SYNJ2 RSPH14 HAPLN1 HEXB PRKCI OR5K4 GPR101 ACTN1 AGL SLITRK6 PPM1H DYNLRB2 DNAJB7 OR2B2 HMGN4 MAST4 CSF3R TTI2 TCEA1 PIERCE2 DYNC2H1 OR13F1 ROPN1 MRPL38 CEP128 DPYSL4 RHOA PFKP ADGRG6 MOB1A HEBP2 EMX2 FOXA1 VPS37B DACT1 TBC1D3E IL17REL SLC14A1 PIK3C3 CLEC2B SYTL5 PGBD5 TXNL1 BRD7 TFAP2C ACLY FAM133B KCNN2 ENOX1 OR10Z1 DNAH10 LAPTM4B ZBBX KIF3A CTTNBP2NL TTC39B TRPC5OS PKNOX1 BTN3A2 FOXK2 KCNIP2 MAP7 DIS3 KAZN IRAK1BP1 VPS18 MRPL13 BASP1 CDC27 FBXO28 NBAS LRRC7 PSMC1 SLTM HERC3 HDAC8 PTCHD1 VRK1 NRG1 HDAC1 NHLRC1 HILPDA DCAF4 SMYD3 ZNF764 SCAF8 POM121L2 MAP9 EYA3 INPP5E PHETA1 MAMLD1 TOR3A TFAP2B ZNF177 CDH8 BBOX1 PDE6A SHF ARFGEF1 OPN3 RREB1 CDC50B CYB561 ABCA1 EFCAB5 MAGEF1 RPL22L1 ERI2 PPA2 ST3GAL2 OPHN1 JARID2 CYP26B1 DCTD ARHGEF12 KIT ANKH ASB4 HEG1 UBE3A BRD3 ZNF839 GRAMD2B RPP30 AUTS2 GRIN2B PRSS16 CFAP126 RAB18 PDE4DIP BRD1 RPUSD4 TEX14 CATSPERT XYLT1 IREB2 IFT43 NSG1 SMC2 CDCA7 ARHGEF5 TRIM43 KIF26A PLD6 CHLSN OMG SPIC SOCS1 PAMR1 SLC5A8 EHF NKAIN2 CACNG5 PARP9 AXL GIMD1 AGAP6 LTA4H ZFAND6 TFG TPTE UNC93B1 XIAP SOX9 CD247 STRBP DMRT2 SCRG1 PIK3AP1 NRXN1 SHANK3 ZNF607 SPATA31A3 RAB11FIP2 LRRC59 KYNU EGFR CHST3 ZNF727 NRSN2 FAM117B ZRANB1 TCF7L1 BECN2 HLA-DMA PRICKLE1 CNIH3 C8orf34 CEMIP2 THSD4 SNTB1 CLINT1 ONECUT2 TSPAN5 SATB1 FKBP11 NPY MCF2L2 RPS6KL1 BMP15 TACR3 HDHD3 SUPT5H SPATA31A1 CTC1 NHP2 KCNC2 ATP5MC1 GCNT2 DMD NTN4 SYNDIG1 POU3F4 AK9 BFAR DEFB131A SPHKAP BPIFB1 ESRRG ABT1 NF1 NANOGNB BCAR1 P4HTM COPRS PLCB4 TRAF3 CINP CCNY XRN1 H2BC13 PLCE1 PHACTR4 GRHPR CIMIP2C HIVEP3 HACD3 HSD17B4 ARHGAP21 TNFSF11 DNAL1 RAB2A APPL2 FHOD3 NAGK PLB1 TACC1 MRPL48 IL1A PELI2 PRKAR1A OR2V1 FAM209A SMARCC2 OSGIN1 SMYD2 SREK1 TANK XPO1 LYPD5 ZNF716 YIPF6 HSF2 MCUB NUBPL PUM2 ZNF217 SYNE2 B3GAT3 CFAP418 ZHX1 SPRED2 RHOF KIAA1549L MANSC1 INTS2 UBOX5 ZNF446 PTP4A2 PDE4B KIF13B MTPAP HTR1A AGBL1 UBE3D AFG1L RPS6KA6 FGD4 GPCPD1 ZNF211 TERF2 NOG PLOD2 CPEB1 TCF24 TFCP2L1 RGMB MAGEA10 MDM4 DBX1 COLQ PTPRT ATOH1 RAB28 NEIL3 UPB1 FBH1 CELF4 PLEKHA6 SIK3 UPP1 SDR9C7 PLD5 PADI1 AUH PTPRJ BLACAT1 LHX1 ZBTB7B CHST6 MARK2 EPHA4 KCNK10 RNF125 HPS1 FRRS1L SLC35F3 FEM1A TANGO6 INSIG1 BICD1 GSPT1 NDFIP1 LIN52 MERTK EIF4E RARS1 BCAR3 FBXO40 CTSO FANCC BCAS4 DGCR6 ESR1 HTR3A TMSB15B MRPS14 B2M HIPK2 ELF2 NRP2 CPNE8 B4GAT1 HMGCR SLC13A2 POTEA RBMS1 PPIAL4E NBPF15 PLXDC2 SMURF2 HAS2 SCAPER RUMY4 RFC3 ZNF487 RPS6KA3 NPAS2 SHLD1 METTL26 SLC26A5 PLEKHB1 RNF186 NLGN1 ALDH9A1 TRABD2A TMEM61 PBX1 KBTBD12 LIMCH1 PADI2 DCLK2 TGIF2LY AGO1 CABYR CD70 CLSTN2 USP1 CCDC200 PHF2 DNAJC7 ZBTB2 GNA13 P2RY12 CFDP1 PSEN2 CHAC2 ANKRD36C KCNIP4 PRPS1 GRXCR1 ATP1B4 ADRA2A ZZEF1 AKAP8 SGCD ACER2 SERPINC1 COMMD10 KANK1 RMI1 BAZ1B ZC3H11D HYCC1 CNTNAP5 UNC45B RPS14 ENTPD1 NPIPA7 GPR141 RHOV NUDCD3 LRRN3 ARL5A BAGE AGAP5 OR4D9 BBS9 DEFB136 MEMO1 WBP4 ANXA2 ANKRD36B TARDBP EHD2 INSL6 FAM168A SNX2 OR2V2 DPP10 PHF8 INTS1 MVK KCNG3 CT83 TMEM71 NAT1 ATPSCKMT BANP ECM2 SHOC2 TUT1 LRRIQ3 DNAJC6 INPP5A CDH4 CDH18 TOPBP1 RAB21 DUSP4 ATP6V1G3 ADGRE1 GNPTAB GDF15 CDC23 ALDH18A1 MBOAT4 TNP1 SLC46A2 SBK3 AGRN TAF6L HECTD4 ATP11C NRG2 MINAR1 SRCAP MPZL1 APBB2 FRMD6 RBFOX1 FBXO39 OR11H12 PCDHA13 EAPP XCL1 MEGF10 OR6S1 CCNG2 ALDH2 CBLL1 PGRMC2 DMXL2 MYO5A FCGR3B ANK3 SLC43A1 FGF14 PACRG FBXO31 DKK3 TAFA1 TOP2B CA6 NDEL1 PRSS23 ZNF777 SYMPK COMMD2 PCDH17 GATAD1 DAGLB TEF DLG1 ZNF705D ZNF148 PCSK1 ADARB1 DAD1 AMER3 RNASE7 SNX7 MTHFD2 H4C8 ANKRD30A TUBG2 TSC22D3 SPRY3 USP54 EEF2K GOT2 SLC26A7 FAM204A WDR59 SMAD2 DACH2 CHST5 NPVF TYW2 ORC3 EDC3 NBPF11 BDP1 SOX5 ITLN2 ALG10 PRSS48 IER2 DAZ2 KLF12 RS1 WNK1 RTN3 VWA3A NBPF3 PSPC1 UBXN7 CITED4 DNAJC1 CTSC PLAGL1 ATXN7L3B CTSF MANBA FCGR1A TECPR1 SOCS6 RPL23 CUX1 TGIF1 ENPP3 ATP11B LHX4 POTEJ RBM19 KNL1 DPP9 ZKSCAN2 HAAO CFAP300 PPA1 CATSPERH GRHL3 TMEM116 ZBTB44 EPC2 GASK1B GLRA1 CADPS2 PARP4 PNPLA3 KCNA6 TSC1 DARS2 SLC25A12 TCAIM TUBA3C GUCY1A1 SEC63 SLC35F1 PPP6R3 OSBPL9 NHS SMAP2 NLRC4 NEO1 PHGDH MMP16 SIGLEC7 SINHCAF RAP1GAP IMPA2 PDCL3 ACO1 CORO2B RNASE12 RORA MIF4GD ACTR3C KREMEN1 BAIAP2 AGTR1 CYP26C1 ZXDB TRAT1 DEFA5 PTPRB SMARCD2 TRMT1 LIPI GOLGA8K MIGA1 PUS7L RASEF USP32 DDX53 POLE4 CAND1 DNAAF1 KRTAP25-1 DDX18 UBA52 GALNT18 PRMT7 ATF6 GALC DDX10 AGO4 TMPRSS5 SEC61A1 MTUS2 CUL3 NOCT CNOT10 CAPNS1 C4BPA UIMC1 TMEM87B PTBP2 DERL1 SERPINB1 KDELR2 PLAAT2 ARHGEF6 CYSLTR1 PNN MISP COG7 ADGRL1 WDR74 EPB41L4B CLNK RELT PIAS1 RTP4 SLC24A2 NQO1 DOK6 EIF4ENIF1 RC3H1 ZIC4 DNAJC19 MSN AKAP11 HAUS5 PARP11 COL1A2 CCNT1 RPS15A SPAG4 SMU1 ADCY8 CRABP2 SPATA45 ASMT SYPL1 SEMA3D APOD NCR1 MYO3A SRP19 BUD13 MITF PAPSS2 DNAJC28 LTBP1 FBXO7 STK3 ANO7 SPAM1 PKN2 PRX ACMSD YJU2B S100A11 PLCD4 ARHGAP10 ACOT4 OR1F1 ETV5 TYRP1 CR1 ETV1 HDDC2 KLF4 TULP4 PER3 MORF4L1 CLK1 AGBL5 XXYLT1 SACK1A ZNF804A PHLDB2 ZNF652 SLC27A4 NPFFR1 KIF2A BTG1 TWSG1 TBX3 TLR10 MYH10 PNPLA4 TIA1 DIP2C AEBP2 MRTFA DPYSL2 GSTA3 PPP1CB DYNC1I1 FGF12 DGKK NXT2 MAB21L2 RNF128 CSF1 POLD2 ARID1B CHN2 CDK15 CPA4 IFNGR1 RXRB SAT1 LHCGR HIF1AN HSDL2 RFC1 CACNB2 SPIN2B TPD52L1 ZNF185 GNG12 SLC6A13 CNTRL MATN4 MLKL SLC7A1 DST TSPAN13 TNFSF10 SLC8B1 ATP13A3 EFHB LDAF1 KIAA0319 ABCA12 IRF4 SCTR SDCBP DRC12 PUM1 SGCB SH2D4A EDIL3 KRT77 ACOT12 CACNA2D1 DEPDC1 CYTH3 WDR7 INPP4B MSR1 EPB41L5 SERPINE3 KIAA0825 SLC38A1 PPIAL4F IL23R ERC1 NUDCD2 PIN4 RNF148 METTL2A TNFRSF13B ZNF226 CHAC1 PKD1L2 SLC38A9 FLYWCH1 AXIN1 GPBAR1 GINS3 ONECUT1 SSX5 MYBPC3 PMF1-BGLAP PRMT6 THSD7B PRDM1 C11orf24 PHKA2 FAM47C STPG2 TBX5 CAMK2D TSEN2 ZP4 XAGE2 FRG1 CGGBP1 PDHA2 ACSS2 GRID2 STAG1 RWDD4 ZPLD1 LRATD2 FOSB SYT5 TRAP1 MGAT5B GRM3 TBL1X ZNF274 LARP1 KIAA2013 CENPE NXPH3 DENND6A SMARCC1 TRIM33 C5AR1 KCNN1 TMEM217 EIF3D QKI HORMAD1 ABRA PDE4D SGK1 ERRFI1 MRPL1 DHFR HYCC2 RAD51B DOP1B SV2C BRSK1 SLC2A1 PREP PSTPIP1 DAZL FNIP1 H2BC11 MIGA2 ZNF160 AGPAT3 KRABD3 CCDC60 RHPN2 CPSF2 VPS4A APOBEC1 PGM1 GPM6B CTRC HHAT RPL36 CR1L TNFRSF11B ZCCHC2 COTL1 CDYL RAI2 RPA4 MYRFL FCGR2A PCCB EID1 F11R ZNF354A TRIB1 SVIL CAMK2B EFHC2 DCDC1 SPACDR FIGN GPR107 CDC42SE2 BRINP1 ZNF112 PRICKLE2 NETO1 CDRT15 CEP95 TMEM161B ARB2A CLIC6 GON4L SEC22C LYPD1 WDHD1 H2BC17 SENP6 MASP1 NRDC USP9X DPP6 SHROOM4 RASL11A NEMP2 HEMK2 DAB2 GOLGB1 GLUD2 FUCA2 TMEM41A ZNF76 AKAP12 PHYKPL VPS45 GRIA4 STAG2 ATP1B1 DEPDC1B BPNT2 FRMPD4 AK2 IGF1 CFAP299 LRRC63 UGT8 TBC1D15 MFN1 MYH11 CADM1 ST3GAL6 TJP2 TPK1 G2E3 VMA22 CDH7 ZFHX3 GATA6 ADCK1 AARD AGFG2 RPS6KC1 CRTAP TMEM214 CEP164 CITED1 UQCC5 GDF6 TTC23L FNDC3A TIMP4 GABRG2 TTC32 MAFA HERC6 GUSB ZMIZ2 FUNDC1 EPHA3 UBR4 SETMAR PPP3CB NFE2L3 KCTD2 RAG2 ZNF71 SUN2 ISL2 TBX15 ARHGAP18 FBXO11 ATRX TMEM233 CRYL1 GABRB3 MSL1 COX8A HGSNAT DENND4A METTL22 TYR DTNBP1 PPP1R2 LRRC10 DYRK1A ZBTB10 CA5B CD46 PLPPR1 HJV CTNND1 CNOT1 CFAP77 C10orf90 EBLN1 ZMAT3 TRIM29 OR4C13 FCHO1 KITLG RABL3 PLK4 MGST2 ZNF625 ADAT3 PLEKHA2 KPNA6 TMEM9 DEFA6 PLCL1 PVR OR10S1 HUWE1 SERPINA1 THSD7A CTDSP2 CHST15 HSPA6 NPAS3 ZFYVE1 WSB1 DCBLD2 MAD2L1 NT5C2 NXF2 PPP1R2C SPON1 TMEM200A SIN3B ZFY SOWAHB ESM1 TRABD MCHR1 MAP2 ZC2HC1B ACKR4 POLH FRMD5 NEK7 CFP THAP8 C5orf15 ANGPT4 CLPP KIFC3 C8orf48 NAT8 YPEL1 AIFM2 RCN3 NENF IGFBP3 NEFL NOMO1 ANKS1B NEMF MTMR1 STXBP1 SLC4A5 CATSPERB MINPP1 RRM2 SLC22A11 GPX6 ANG ZNF496 PTPRK DLC1 CLN5 LMO7 CD2AP MGARP KRT80 B3GALNT1 OSTN FAAP24 GPX5 C9orf152 SYT10 GGTA1 CADM3 FAM107B PARD3 VRK2 MRPL41 PID1 TMEM26 FGF19 SLC12A8 CNTN6 MVB12A ABCD4 CDH22 ANXA1 NICN1 PLA2G12B MTBP LRP12 IPO5 FGFBP3 PPIAL4C OR4A5 NRCAM CCNJL RETREG1 B3GALT1 ASXL1 ALDH1L2 RPRD2 OR4K17 FSAF1 SCOC TLN2 ODF2L BMPER ERCC4 CCNG1 ABCB1 RAPGEF5 SLC6A9 LCORL AJAP1 GPHN TRIM8 POLR3C TRIL PTCH1 RAB3B MECOM TMEM132B SCRN1 COPS8 TTLL9 SLC30A6 ABCB10 MTSS1 NOVA1 RABGAP1L WNT2 PFKFB3 N4BP1 NDST4 DHRS7C ZNHIT6 ZCCHC13 TENM4 HP MAGEB2 SASH3 CHL1 REV1 SLC4A7 APOL3 PDE1A ATP6V1E1 PRKAG2 ALDH3A2 ZDBF2 NDUFB9 MFSD1 CNOT4 PPP3CC NPIPA8 PTGIS CHM TM4SF4 TTC17 XIRP2 HS3ST5 NEDD4L TENM3 VIP HOMER1 RPIA AGK KDM6A STN1 PPP2R5E KCNAB1 FAT3 PAPLN GARIN6 DCAF5 SRD5A1 C19orf38 SOX6 NPAS1 NACC1 PCP4 AP4E1 CATSPERZ SPRY1 GOLPH3 VAMP4 KPNA2 FAM187B SYT4 TSPAN12 LASP1 ATP6V0D2 STPG4 LRRC4C SLC5A7 NKAIN3 MPP1 PDPN PLPP3 MTX2 EGF GHITM RAB43 YY1AP1 NIT1 DEFB130A TAF1B CPQ DCAF8L2 SGPP2 PSMA3 TESK2 GATA1 RBM20 IKBIP SSBP2 CXCL8 ARMCX3 REDIC1 ALCAM ULK2 MED23 RASGEF1C AGTR2 FAM222B MEP1A LHFPL4 TCTA PSAT1 ASCL3 ABHD10 POP1 MBL2 RAB6D PPDPFL ADAMTS20 PIM1 MED13L STK32A LSM14A FGF20 SLC16A7 MAGEE1 NUP214 ZNF718 CARMIL1 AURKB OR4C46 MKRN3 FBXO32 PEX1 PAX7 NXNL2 CRY2 KCNE4 GNE CNBD1 MSANTD4 CCDC148 SNORC CECR2 GSN CACNA2D2 TECRL AKAP6 SLC1A2 VPS53 GPR149 SPP2 MRPL30 EDA FANCB POLG TNFRSF9 ANKRD28 GALNT7 PCDH15 SYT13 BEND7 USP25 BTG3 AQP7 CLEC12A BFSP2 RAPGEF4 LRRC3B MFHAS1 XAGE3 SUDS3 PCDH10 FOXN2 ZNF462 IFI44 RAVER2 COL11A1 PRKCE MIB1 MTMR14 UST MCMDC2 WDR72 H1-7 ADGRF4 TAS2R1 DOT1L SGPP1 AGTPBP1 HAO2 ABRACL RGCC GPR68 NMUR2 COX18 NOTCH2 ZNF831 ZNF311 TSPAN15 WDR33 YWHAE MORN3 DIPK2B FAM47B NEUROD2 ARFGAP3 NFKBIA GSG1L BCL2A1 CRLF3 GPRC5D FGFR2 CNGA3 FAM185A ZNF613 SERPINA7 MYOF ADGRB3 CDKAL1 CMC1 GREB1 BCAS3 RNF150 GART ERMP1 EMCN RCAN2 KIAA0586 CSRNP3 RDH13 ATP5PD GADD45GIP1 HDC MYO18B GPR161 KLHL29 GDPD4 IQCE ARFGEF2 TDP1 TNRC6B NRDE2 USP9Y RDH12 CHAF1B KCNJ12 SUGCT SNN RFXAP FRK PAQR9 TVP23C-CDRT4 TGDS GRIK2 PURG NRSN1 SLC28A3 CGNL1 COXFA4 SH3BP4 SPMAP1 DMAC1 COP1 ANXA4 LHX2 SLC41A1 POMP SYNE1 BSPRY ANKRD13C SPIN4 BRINP3 ALS2CL CLEC3A GALNT17 GABRR3 CFAP157 RRP15 EGFLAM ZNF202 SLC67A2 RNF182 ZNF250 LRGUK TDRD12 DCLRE1C PDE7B APBA2 PDGFD CTAGE9 CNTN5 DOCK3 DNAAF2 VGLL3 ARRDC3 NT5C3A MOGAT1 SNTB2 ARHGAP24 GNGT2 PKP2 ZXDA SSU72 VCL ABHD17C ATP5IF1 ARNT MRPS21 MTHFS TRIM2 PARD3B CLIC5 NKX2-5 NHLH1 TBR1 SLC47A1 PAK2 PARVG MACF1 FAM25C ACVR1 TRPM6 TMEM178B UQCR11 C10orf88 DEFB108B EYA1 PTGFR SSPN ACP3 CCBE1 ATP4A QTMAN VOPP1 TAF1 HCN4 PIH1D1 SPO11 OSBPL10 GIPC2 RGS9 KDM4B SLC6A15 STK4 PKIB FCGR3A ATF7 SNRPB2 MMRN2 CCL5 PPARG FAM78B RAB31 TM6SF1 ACOT11 IFNG NR4A1 C7orf33 MAF KLHL4 CD86 FAM124B PLXNA2 SFXN5 PTX3 SLC14A2 ZNF692 CEP350 PUM3 CFL2 NFIB TRIM7 CNTNAP3 EPB41L4A SLCO3A1 TNNT2 IP6K2 HTR2A PARP16 RFPL4B NOMO3 SULF2 GTF2H5 DIPK1A EDA2R TENT5A FRRS1 FRMD3 KIF13A FBXO16 APP LSM5 KCNQ5 INAFM2 PDS5A MICA DBX2 NEUROG3 PRKAB1 CRCP DUSP21 AHR CLIP1 INHBC SGIP1 NNT TRPM7 SLC40A1 KCNA1 TMEM95 METTL4 CCM2 PABPC5 LBR MYO10 TTC1 PDGFB KIF2B PPP2R3B VAC14 PDZRN4 UBE2E3 DRD2 CISD2 RGMA HES7 PIKFYVE NOC3L BCKDHB OR4A47 ALX4 CASK SRBD1 CCR7 PTPRG VASH1 ASAH1 CSE1L FBXW9 ZBTB7C PIGV RPS29 CHURC1 NXF3 ZNF675 ZNF224 STARD13 GABRR2 NIPSNAP3B CA8 LIN54 ZNF14 SLC4A10 ADAM30 EFR3A GOSR2 INSC WNT7A EIF3H MPPE1 MB21D2 HSPA4 PCMTD1 STX11 CHD9 BMP6 CDH11 HNRNPA0 LTN1 ADGRV1 ACOT7 NEGR1 DSPP COX8C OPN1SW EPS8 PIP5K1C CLCF1 LRRC37A2 SLC11A2 ENPEP MCU SRL MME SHQ1 NOS2 VWC2L STAT5B GRIA3 NR3C1 GCLM ATP5F1A C9orf40 KDM4C ST6GALNAC5 FYTTD1 HLCS FABP3 ZFPM2 POU1F1 RBBP6 TMC7 ZIC3 LIMA1 MED18 MATCAP2 NFIC ECT2 NPS PIAS2 KDM4A MED13 EIF4EBP3 ATF1 SLC16A2 VWA3B POLR3E ABLIM3 ITGA1 TOM1L1 ARX RCOR3 RBM43 CPD TEX13A FAM76B MAPKAP1 IL33R CEBPZOS CPXM2 DIO2 BARD1 CTNNB1 PLLP HIPK3 SLC4A4 ZFX ZNF81 TANC1 AGPS SEMA3A SLC25A16 PDE8B TMTC4 PSME4 ICAM2 COCH WDR89 SESN2 ADGRF1 RPN1 ACER3 ATOSB TP63 SNAP91 PTPRR MTMR3 PDCL DYNC2LI1 OR10H2 NUDT12 CSNK2A2 PLSCR4 TSN DAPL1 STAU2 PRC1 MLANA ATP2C1 CRHBP IQCB1 GATA3 NTMT1 WDR13 DMXL1 SLC12A2 ELP4 LPGAT1 C12orf71 PHF24 MAPK10 TMEM207 RAB38 BIRC2 PRPSAP1 TM9SF3 DSTYK GABARAPL1 FZD7 TAFA4 SDHAF3 SGCG PCYT1B DPY30 SDR16C5 MSRA PTGFRN NIPSNAP2 GTF2A1L COL13A1 CFAP97 AGO2 THOC2 MYNN DGKG CBLN4 RND3 RSL1D1 HERC2 ZNF92 RCN1 ATP1A4 MTIF3 LRP1B KMT5A COQ5 TNS4 MICAL2 GADD45B PIK3CA ITSN1 TTC8 KANSL2 RASAL1 DNAH9 LEFTY1 LRRCC1 TNR XRCC6 CC2D2A SCG2 MROH2B PARS2 EBAG9 REP15 ALPL UGP2 SUZ12 HECTD1 SCLY DAZ4 NDUFS7 PPM1E MTMR7 LRRC74A GAS7 TRMT2B FOXK1 DCAF8L1 BAALC ODF1 TMEM143 DNAH2 AFG2A ZNF746 RBL1 MEAK7 ZDHHC20 CAPN7 SHCBP1L PLAU PSMB3 SMARCA2 HOOK1 NCKAP5L SHLD2 XKR9 PARP1 EMC2 CNST ROR1 SLC39A8 LDB2 RRAGD NRXN3 AGAP4 YES1 RNF19A PYDC2 MAP1LC3C DNAJB1 SOX18 SLC39A14 NRAS NUP93 OLIG3 LTF MON2 TLE4 ZNF544 PLA2R1 SORCS1 THTPA KIF16B PITPNA KCNJ6 RAB11A UNC13B CYP4B1 APLN FREM2 DUSP16 EVA1C HAUS8 CALM2 SAMD15 RNF2 SH3BGRL ATAD2 GGTLC1 ADK SPATA16 FGF16 MAP4K5 TBC1D9 CARD8 CCDC171 TMEM123 UBR2 CCDC85C NAP1L5 AIG1 TIAM2 CDK8 ARMH3 SOX3 ALDH3A1 MACROD2 NUCKS1 OMA1 DTNA MSH6 TSPAN18 SNRPC CXCR4 CTAGE4 ATG14 CSMD1 NUCB2 CBLN2 CDA SYNJ2BP-COX16 AMER1 HTR1F ACAT1 TMEM63A TP53BP1 SHISAL2B AVP PPP4R3C BEGAIN DCAF12L2 SMIM14 SAP130 PECR XAGE1B RPS6 FAM156A GYPC PLXDC1 CCDC6 NTS FER SRPK1 TMEM47 KCNJ3 PPCS PGAP1 ALPK3 RIOX1 PLEKHG2 SORL1 ST6GAL1 SENP8 TMEM255A CDK20 SQOR CELSR1 AQP4 TMEM53 KLHL1 ZNF322 ACTB CDH2 AGAP9 DCX CEP85L KCTD13 NXF2B ADAT1 RFK AGBL3 EGR2 MACROH2A1 TRIM55 DPYSL3 FGF13 USP8 SLC7A2 SPOPL ALG8 RERGL FAM163A LRRTM3 SLC29A2 PYGO1 SPAG1 COL21A1 MEF2C ALOX5AP LRFN5 ALOXE3 ADAMTS5 CALN1 SCFD1 SOX2 SRSF8 DNAJC12 GSTP1 GPR139 LRFN2 MYB ROBO1 LIN28B RPS27A PDZRN3 HMGN5 RIF1 IDO1 PRTG FANCE TOR1A HEMGN RFC2 KIAA1217 ESRRB BMAL1 CSAD PRKAR2A EMSY GPD2 CEP152 PCLO PPP1R12B AARSD1 STXBP4 SCARF2 ZNF789 DAOA SH3TC2 BHMT ZNF841 NAALADL2 KLHL14 RBM25 XRCC2 TM4SF18 SUPT16H REEP3 TAS2R5 PFAS RBM47 DOCK10 INA TAX1BP1 EPS8L3 SH2B2 SV2B HIP1 CLEC2L PPP6R2 DGKE KIAA0040 ABHD4 CYYR1 CCZ1 PIK3CG MTFR1 CNTN4 DLST PTHLH TRANK1 BZW1 SH2D1A CNTN1 PAGE3 HACE1 FNBP1L PPP2R5C GPR6 KLHL13 ZNF256 LTO1 CPXCR1 DSN1 LRP3 ICE1 TRIM37 NLRP2 COQ8B SERPING1 AK7 DOCK5 LRBA PLCH1 SHISA9 SEMA4F ABCD3 DRGX MBNL1 STK17B CACNG3 APOF PLCG2 SNX3 POU4F2 ARHGAP25 GSTA4 GPLD1 TSHZ2 ZNF548 MLEC PSMD4 ZDHHC7 YPEL5 ATE1 C5orf22 BACH2 PTPRD MAP3K7 CDH9 FSCB CDH10 CCDC198 PWWP2A LAS1L AACS BRDT KIF2C CCAR2 SS18 SKA1 RPGRIP1L RGS4 HS6ST1 ITGA8 FXR2 VSTM2L CEP78 DPY19L1 CDKN2B BTBD8 LRRC70 TSLP ACVR2A SEC14L1 LGR5 SIAE OGDH IPO8 MBNL3 CTNNA3 WNT11 CYP2D6 MED31 PIANP LARP4B PTK7 PCSK2 MPHOSPH6 NMD3 NMBR ZC3H12C PCDH19 CNN1 SNX4 TLCD4 MRPS18B SEL1L2 BCHE PACSIN1 ACTL7B POM121L12 SKIL SMG7 ABCC4 AP2B1 POU3F2 SRSF5 CDH5 COPS7B ITGAL LRRC37A3 SORBS1 LRRC43 DDI2 COX20 MESP1 TGIF2LX PALM2AKAP2 ABCC1 DENND4C FOXI3 SAXO1 HTR1E EOGT KLHL35 FMR1NB CCDC88A MAGEB18 GEMIN6 GPR39 NCOA7 ELP2 TMEM120B OLFM3 CAPN2 MID1 ERCC1 GTF2H4 GJD3 KLHL25 ST6GALNAC1 C1orf116 ISY1 ANKUB1 PDLIM5 CCDC196 DGKB SYNPO MAGEB16 NR1D1 TBC1D5 CHMP4B PAXX EPB41L3 CDCA2 TRIM36 GATAD2B ATG2B FRAS1 ABI2 NR1I2 PLPP7 ATP6V0A4 CLOCK NR5A2 EDN1 CLCN4 UBASH3B BYSL ZEB1 SH3PXD2B RGS18 LRRTM4 EDDM3A HFM1 HERC1 CARMIL2 GPSM2 CWF19L2 RNF24 MEOX1 TSTD2
Column: pnas.1814510116.sd01.xlsx-Dataset_S1-Unnamed_13

Paper: PMC6486756
